Source: Rummagene, which extracts columns of genes from supplementary tables. Genes are given as human symbols even where the study used another organism, and not in the table's order.

Genes (36): ADAR, B2M, CD274, CD34, CD80, CD86, CXCL10, CXCL9, EIF2AK2, FUT4, GAPDH, HLA-A, HLA-B, HLA-C, IFITM1, IFITM2, IFITM3, IFNGR1, IFNGR2, IRF1, ISG15, JAK1, JAK2, LGALS9, MADCAM1, NTAN1, OAS1, PSMB9, PSME1, PSME2, STAT1, TAP1, TAP2, TAPBP, TNFRSF14, TRIM5
Column: mmc1.pdf-15-gene_name; mmc7.pdf-54-gene_name

Genes (37): ADAR, B2M, CD274, CD34, CD80, CD86, CXCL10, CXCL11, CXCL9, EIF2AK2, FUT4, GAPDH, HLA-A, HLA-B, HLA-C, IFITM1, IFITM2, IFITM3, IFNGR1, IFNGR2, IRF1, ISG15, JAK1, JAK2, LGALS9, MADCAM1, NTAN1, OAS1, PSMB9, PSME1, PSME2, STAT1, TAP1, TAP2, TAPBP, TNFRSF14, TRIM5
Column: mmc1.pdf-15-gene_id; mmc7.pdf-54-gene_id

Genes (14): ATP2C1, CXCL1, CXCL3, EGFR, IL11, IL12A, IL1B, IL6, IRAK2, NAMPT, PDLIM2, SLC7A2, SOCS3, ST8SIA4
Column: mmc1.pdf-16-VTCN1; mmc7.pdf-55-VTCN1

Genes (15): ATP2C1, CXCL1, CXCL3, EGFR, IL11, IL12A, IL1B, IL6, IRAK2, NAMPT, PDLIM2, SLC7A2, SMURF1, SOCS3, ST8SIA4
Column: mmc1.pdf-16-ENSG00000134258; mmc7.pdf-55-ENSG00000134258

Genes (1214): A2M, AARS1, ABCD3, ABCE1, ABRACL, ACACA, ACADS, ACADVL, ACAT1, ACAT2, ACLY, ACO1, ACO2, ACOT7, ACSL1, ACSL3, ACSL4, ACSS2, ACTB, ACTBL2, ACTC1, ACTG1, ACTN1, ACTN2, ACTN4, ACTR1A, ACTR2, ACTR3, ADAM9, ADH5, ADK, ADRM1, ADSL, ADSS2, AFP, AHCY, AHCYL1, AHNAK, AHNAK2, AHSA1, AHSG, AIFM1, AIMP1, AIMP2, AIP, AK1, AK2, AK4, AKR1A1, AKR1B1, AKR1C1, AKR1C3, AKR7A2, ALB, ALCAM, ALDH16A1, ALDH1A3, ALDH1B1, ALDH7A1, ALDH9A1, ALDOA, ALDOC, ANKRD13A, ANP32A, ANP32B, ANP32E, ANXA1, ANXA11, ANXA2, ANXA3, ANXA4, ANXA5, ANXA7, AP1B1, AP1G1, AP1S1, AP2A1, AP2B1, AP2M1, APEH, APEX1, APIP, APMAP, APOL2, APRT, ARCN1, ARF3, ARF4, ARF5, ARF6, ARHGAP1, ARHGAP17, ARHGAP18, ARHGDIA, ARHGDIB, ARL1, ARL6IP1, ARL6IP5, ARL8B, ARPC1A, ARPC1B, ARPC2, ARPC3, ARPC4, ARPC5L, ASPH, ASS1, ATIC, ATL3, ATOX1, ATP1A1, ATP1B1, ATP1B3, ATP2A2, ATP5F1A, ATP5F1B, ATP5F1C, ATP5F1D, ATP5PB, ATP6V1A, ATP6V1G1, ATXN10, B2M, BAG2, BAG3, BAG6, BANF1, BASP1, BAX, BCAP31, BCCIP, BLVRA, BLVRB, BOLA2B, BROX, BSG, BTF3, BZW1, BZW2, C11orf68, C1QBP, C3, CAB39, CACYBP, CAD, CALD1, CALM1, CALR, CALU, CAND1, CANX, CAP1, CAPG, CAPN1, CAPN2, CAPNS1, CAPRIN1, CAPS, CAPZA1, CAPZB, CARHSP1, CAST, CAT, CAV1, CAVIN1, CBR1, CBX3, CCDC6, CCN1, CCT2, CCT3, CCT4, CCT5, CCT6A, CCT7, CCT8, CD44, CD59, CD9, CD99, CDC37, CDC42, CDH1, CDH3, CDK1, CDK2, CFL1, CFL2, CHMP4B, CHORDC1, CIAPIN1, CIRBP, CKAP5, CKB, CLIC1, CLIC3, CLIC4, CLTC, CMPK1, CNN2, CNN3, CNP, CNPY2, COASY, COMT, COPA, COPB1, COPB2, COPE, COPG1, COPG2, COPS2, COPS3, COPS4, COPS8, COPZ1, CORO1B, CORO1C, COTL1, COX17, COX4I1, COX5A, CPNE1, CPSF6, CRABP2, CS, CSDE1, CSE1L, CSNK1A1L, CSNK2A1, CSRP1, CSTB, CTNNA1, CTNNA2, CTNNB1, CTNND1, CTPS1, CTSA, CTSD, CTTN, CUL4B, CUTA, CYB5B, CYB5R3, CYCS, CYFIP1, DAD1, DAG1, DARS1, DBI, DCTN2, DCTPP1, DCXR, DDB1, DDOST, DDX1, DDX19A, DDX39B, DDX3X, DDX6, DENR, DFFA, DHPS, DHRS7, DHX15, DHX9, DIABLO, DIAPH1, DLD, DLST, DNAJA2, DNAJB1, DNAJB11, DNAJC7, DNAJC8, DNAJC9, DNM1L, DNM2, DNPH1, DPM1, DPM3, DPP3, DPY30, DRG1, DSP, DSTN, DTD1, DTYMK, DUT, DYNC1H1, DYNC1I2, DYNC1LI2, DYNLL1, DYNLL2, DYNLRB1, ECH1, ECHS1, ECI1, ECPAS, EDC4, EDF1, EEF1A1, EEF1B2, EEF1D, EEF1E1, EEF1G, EEF2, EFHD2, EFTUD2, EGFR, EHD1, EHD2, EIF1, EIF1AX, EIF2B1, EIF2S1, EIF2S2, EIF2S3, EIF3A, EIF3B, EIF3CL, EIF3D, EIF3E, EIF3F, EIF3G, EIF3H, EIF3I, EIF3J, EIF3K, EIF3L, EIF3M, EIF4A1, EIF4A2, EIF4A3, EIF4B, EIF4E, EIF4G1, EIF4G2, EIF4G3, EIF4H, EIF5, EIF5A, EIF5B, EIF6, ELOB, ENAH, ENO1, ENO3, ENOPH1, EPB41L2, EPHX1, EPRS1, EPS8L2, ERH, ERLIN1, ERMP1, ERO1A, ERP29, ERP44, ESD, ESYT1, ESYT2, ETF1, ETFA, ETFB, ETHE1, EZR, F11R, FADD, FAF1, FAF2, FAM3C, FAM50A, FARSA, FARSB, FASN, FBXO2, FDFT1, FDPS, FEN1, FH, FIS1, FKBP1A, FKBP2, FKBP3, FKBP4, FLNA, FLNB, FLNC, FSCN1, FTO, FUBP1, G3BP1, G6PD, GALE, GALK1, GALNT2, GANAB, GAPDH, GARS1, GART, GBE1, GBP1, GC, GCLM, GCN1, GDI1, GDI2, GET3, GFPT1, GFUS, GGCT, GLO1, GLOD4, GLRX3, GLRX5, GLS, GLUD1, GLUL, GMPS, GNA11, GNA14, GNAI3, GNAQ, GNB1, GNB2, GNPDA1, GOLPH3, GOT1, GPD2, GPI, GPRC5A, GRHPR, GRPEL1, GRSF1, GSN, GSPT1, GSPT2, GSR, GSS, GSTK1, GSTO1, GSTP1, H1-10, H1-3, H2AC25, H2AZ2, H2BC18, H3-3B, H3C12, H4C16, HACL2, HADH, HADHA, HADHB, HARS1, HBA2, HBD, HDAC1, HDGF, HDGFL2, HEBP1, HERC4, HFE, HINT1, HK1, HK2, HLA-A, HLA-B, HLA-C, HM13, HMGB1, HMGB2, HMGB3, HMGCS1, HNRNPA1, HNRNPA2B1, HNRNPAB, HNRNPD, HNRNPF, HNRNPH1, HNRNPK, HNRNPM, HNRNPR, HNRNPU, HPRT1, HSBP1, HSD17B10, HSD17B12, HSD17B4, HSDL2, HSP90AA1, HSP90AB1, HSP90B1, HSPA1A, HSPA1L, HSPA4, HSPA5, HSPA8, HSPA9, HSPB1, HSPBP1, HSPD1, HSPE1, HSPH1, HUWE1, HYOU1, IARS1, IARS2, IDH1, IDH2, IDH3A, IDI1, IFIT1, IFIT2, IFIT3, IFITM3, ILF2, ILF3, IMPDH2, INF2, IPO4, IPO5, IPO7, IPO9, IQGAP1, ISG15, ITGB1, ITIH2, ITPA, IVD, JPT1, JPT2, JUP, KARS1, KHDRBS1, KHSRP, KIF5B, KPNA2, KPNA4, KPNA6, KPNB1, KRT1, KRT15, KRT17, KRT18, KRT19, KRT6B, KRT8, KRT80, KTN1, L1CAM, LAMP1, LAMP2, LAP3, LARP1, LARS1, LASP1, LDHA, LDHB, LGALS1, LGALS3, LGALS3BP, LMAN2, LMNA, LONP1, LPCAT1, LRPPRC, LRRC47, LRRC59, LRRFIP1, LTA4H, LTF, LYPLA1, LYPLA2, M6PR, MACROD1, MAGEA4, MANF, MAP2K1, MAP2K2, MAP4, MAPK1, MAPK14, MAPK3, MAPRE1, MARCKS, MARS1, MAT2A, MAT2B, MCCC1, MCM2, MCM3, MCM4, MCM5, MCM6, MCM7, MCTS1, MDH1, MDH2, MET, MIF, MMS19, MRPL12, MSH2, MSH6, MSN, MT-CO2, MT2A, MTAP, MTHFD1, MTPN, MTSS2, MVP, MYDGF, MYH10, MYH9, MYL12B, MYL6, MYO1B, MYO1E, MYOF, NAA10, NAA15, NACA, NAMPT, NANS, NAP1L1, NAP1L4, NAPA, NAPRT, NARS1, NASP, NAT10, NCAPD2, NCAPG, NDRG1, NDUFAB1, NEDD8, NEK7, NHERF1, NIBAN2, NME1, NME2, NMT1, NONO, NPC2, NPEPPS, NPM1, NQO1, NSDHL, NSF, NSFL1C, NSUN2, NTMT1, NUBP2, NUCB1, NUCB2, NUCKS1, NUCLEOLIN, NUDC, NUDCD2, NUDT2, NUDT5, NUTF2, OAS1, OAS2, OAT, OGFR, OLA1, OPA1, OSBPL9, OSTF1, OTUB1, OXCT1, P4HA1, P4HB, PA2G4, PABPC1, PABPC4, PACSIN2, PAFAH1B1, PAFAH1B2, PAICS, PAIP1, PAK2, PAPSS1, PAPSS2, PARK7, PARP1, PAWR, PCBP1, PCBP2, PCBP3, PCLO, PCMT1, PCNA, PCNP, PCYOX1, PDAP1, PDCD5, PDCD6, PDCD6IP, PDHA1, PDHB, PDHX, PDIA3, PDIA4, PDIA6, PDLIM1, PDLIM5, PDXDC1, PDXK, PEA15, PEBP1, PEPD, PEX19, PFAS, PFDN1, PFDN2, PFDN4, PFDN5, PFDN6, PFKL, PFKP, PFN1, PFN2, PGAM1, PGD, PGK1, PGLS, PGM1, PGM3, PGRMC1, PGRMC2, PHB1, PHB2, PHGDH, PHPT1, PICALM, PIGK, PIGS, PITPNB, PKM, PLIN3, PLOD1, PLS1, PLS3, PLXNB2, PMPCA, PMPCB, PNP, PNPO, POR, POTEE, PPA1, PPA2, PPFIA1, PPIA, PPIB, PPIF, PPM1G, PPME1, PPP1CA, PPP1CB, PPP1R2, PPP1R7, PPP2CA, PPP2R1A, PPP2R2A, PPP2R5D, PPP2R5E, PPP3CA, PPP6C, PRDX1, PRDX2, PRDX3, PRDX4, PRDX5, PRDX6, PREP, PRKAR2A, PRKCSH, PRKDC, PRMT1, PRMT5, PRPS1, PRPSAP1, PRPSAP2, PSAP, PSAT1, PSCA, PSMA1, PSMA2, PSMA5, PSMA6, PSMA7, PSMB1, PSMC1, PSMC2, PSMC3, PSMC4, PSMC5, PSMC6, PSMD1, PSMD10, PSMD11, PSMD12, PSMD13, PSMD14, PSMD2, PSMD3, PSMD4, PSMD5, PSMD6, PSMD7, PSMD8, PSMD9, PSME1, PSME2, PSME3, PSMG1, PSMG2, PTBP1, PTCD3, PTGES, PTGES3, PTMA, PTMS, PTPA, PTPN1, PTPN11, PTRH2, PUF60, PXN, PYGL, QARS1, RAB10, RAB11B, RAB14, RAB1A, RAB1B, RAB21, RAB2A, RAB35, RAB5A, RAB5C, RAB7A, RAC1, RACK1, RAD23A, RAD23B, RAN, RANBP1, RANBP6, RAP1A, RAP1B, RAP1GDS1, RAP2B, RARS1, RAVER1, RBBP4, RBBP7, RBM8A, RCC2, RCN1, RDX, REEP5, RHOA, RHOC, RNH1, RNPEP, RPA1, RPA2, RPA3, RPL10, RPL10A, RPL11, RPL12, RPL13, RPL13A, RPL14, RPL15, RPL17, RPL18, RPL18A, RPL19, RPL21, RPL22, RPL23, RPL23A, RPL24, RPL26, RPL26L1, RPL27, RPL27A, RPL28, RPL3, RPL30, RPL31, RPL32, RPL35, RPL35A, RPL36, RPL37A, RPL38, RPL4, RPL5, RPL6, RPL7, RPL7A, RPL8, RPLP0, RPLP1, RPLP2, RPN1, RPN2, RPS10, RPS11, RPS12, RPS13, RPS14, RPS15, RPS15A, RPS16, RPS17, RPS18, RPS19, RPS2, RPS20, RPS21, RPS23, RPS24, RPS25, RPS26, RPS27, RPS27A, RPS27L, RPS28, RPS29, RPS3, RPS3A, RPS4X, RPS5, RPS6, RPS6KA3, RPS7, RPS8, RPS9, RPSA, RRM1, RTCB, RTN4, RTRAF, RUVBL1, RUVBL2, S100A10, S100A11, S100A13, S100A16, S100A2, S100A6, SACM1L, SAE1, SAMHD1, SAR1A, SAR1B, SARS1, SCAMP1, SCAMP3, SCARB2, SCCPDH, SCP2, SDHA, SEC13, SEC22B, SEC23B, SEC24B, SEC24C, SEC31A, SEC61A1, SEC61B, SEC62, SEPHS1, SEPTIN11, SEPTIN2, SEPTIN7, SEPTIN9, SERBP1, SERPINB1, SERPINB5, SERPINB6, SERPINH1, SET, SF1, SF3B3, SFN, SFXN1, SGTA, SH3BGRL3, SH3GL1, SH3GLB1, SH3GLB2, SHMT1, SHMT2, SKP1, SLC16A3, SLC1A5, SLC25A1, SLC25A24, SLC25A3, SLC25A5, SLC25A6, SLC2A1, SLC39A7, SLC3A2, SLC44A2, SLC4A7, SLC7A5, SMC2, SMC4, SMS, SNCG, SND1, SNRPE, SNX2, SOD1, SORD, SPAG9, SPTAN1, SPTBN1, SQOR, SRI, SRM, SRP14, SRP68, SRP72, SRP9, SRSF2, SRSF3, SSB, SSR1, SSR4, SSRP1, ST13, STAM, STAT1, STAT3, STIP1, STMN1, STOML2, STRAP, STXBP2, SUB1, SUCLG1, SUCLG2, SUGT1, SULT1A3, SUMO2, SUPT16H, SURF4, SYNCRIP, SYNE1, TACSTD2, TAGLN2, TALDO1, TAP1, TAP2, TAPBP, TARDBP, TARS1, TBCA, TCP1, TCP11L1, TECR, TES, TFG, TFRC, TGM2, THUMPD1, TIMM13, TIMM44, TIMM50, TIMM8A, TIMP3, TIPRL, TJP2, TK1, TKT, TLN1, TM9SF4, TMA7, TMED10, TMED2, TMED5, TMED7, TMED9, TMEM33, TMOD3, TMSB10, TMSB4X, TNPO1, TNPO2, TOMM20, TOMM34, TOMM70, TPBG, TPD52, TPD52L2, TPI1, TPM1, TPM2, TPM3, TPM4, TPR, TPT1, TRAFD1, TRAP1, TRIM25, TRIM28, TRIP10, TRIP13, TRMT1, TRMT112, TSN, TSNAX, TTLL12, TUBA1A, TUBA1C, TUBA3C, TUBA4A, TUBA4B, TUBAL3, TUBB, TUBB3, TUBB4A, TUBB4B, TUBB6, TUFM, TWF1, TXN, TXNDC12, TXNDC17, TXNDC5, TXNRD1, TYMS, U2AF2, UAP1, UBA1, UBA2, UBA3, UBA6, UBAP2L, UBE2D3, UBE2I, UBE2K, UBE2L3, UBE2M, UBE2N, UBE2V1, UBQLN1, UBR4, UBXN1, UBXN7, UFM1, UGDH, UGGT1, UGP2, UNC45A, UROD, USO1, USP14, USP5, USP7, USP9X, VAMP3, VAMP8, VAPA, VAPB, VARS1, VASP, VAT1, VAV2, VBP1, VCL, VCP, VDAC1, VDAC2, VIM, VPS26A, VPS28, VPS29, VPS35, VTA1, WARS1, WDR1, WDR77, XPNPEP1, XPO1, XPO5, XRCC5, XRCC6, YARS1, YBX1, YTHDF3, YWHAB, YWHAE, YWHAG, YWHAH, YWHAQ, YWHAZ, ZNRD2, ZW10, ZYX
Column: mmc3.xlsx-Proteins-Unnamed_2

Genes (38): BST2, CA2, CCNA1, CXCL1, CXCL10, DDX60, GALC, HERC6, HLA-B, HLA-G, HSD17B1, IFI27, IFI35, IFI44, IFI44L, IFI6, IFIT1, IFIT3, IFITM1, IRF7, ISG15, LAMP3, LGALS3BP, LY6E, MCL1, MX1, MX2, OAS1, OAS3, OASL, PLSCR1, ROBO1, SLC6A15, STAT1, THBS1, TIMP3, TRIM14, USP18
Column: mmc4.xlsx-工作表1-Table_S5_List_of_signature_genes_for_gene_set_enrichment_analysis_Related_to_Figure_2; mmc4.xlsx-工作表1-Unnamed_1

Genes (182): ABCA1, ABI1, ACVR1B, ACVR2A, ADGRE1, ADM, ADORA2B, ADRM1, AHR, APLNR, AQP9, ATP2A2, ATP2B1, ATP2C1, AXL, BEST1, BST2, BTG2, C3AR1, C5AR1, CALCRL, CCL17, CCL2, CCL20, CCL22, CCL24, CCL5, CCR7, CCRL2, CD14, CD40, CD55, CD69, CD70, CD82, CDKN1A, CMKLR1, CSF1, CSF3, CSF3R, CX3CL1, CXCL10, CXCL11, CXCL8, CXCL9, CXCR6, CYBB, DCBLD2, EBI3, EDN1, EIF2AK2, EMP3, EREG, F3, FFAR2, FPR1, FZD5, GABBR1, GCH1, GNA15, GNAI3, GP1BA, GPR132, GPR183, HBEGF, HIF1A, HPN, HRH1, ICAM1, ICAM4, ICOSLG, IFITM1, IFNAR1, IFNGR2, IL10, IL15, IL15RA, IL18, IL18R1, IL18RAP, IL1A, IL1B, IL1R1, IL2RB, IL4R, IL6, IL7R, INHBA, IRAK2, IRF1, IRF7, ITGA5, ITGB3, ITGB8, KCNJ2, KCNMB2, KIF1B, KLF6, LAMP3, LCK, LDLR, LIF, LPAR1, LTA, LY6E, LYN, MARCO, MEFV, MEP1A, MET, MMP14, MSR1, MXD1, MYC, NAMPT, NFKB1, NFKBIA, NLRP3, NMI, NOD2, NPFFR2, OLR1, OPRK1, OSM, OSMR, P2RX4, P2RX7, P2RY2, PCDH7, PDE4B, PLAUR, PSEN1, PTAFR, PTGER2, PTGER4, PTGIR, PTPRE, PVR, RAF1, RASGRP1, RELA, RGS1, RGS16, RHOG, RIPK2, RNF144B, ROS1, RTP4, SCARF1, SCN1B, SELE, SELENOS, SELL, SEMA4D, SERPINE1, SGMS2, SLC11A2, SLC1A2, SLC28A2, SLC31A1, SLC31A2, SLC4A4, SLC7A1, SLC7A2, SPHK1, SRI, STAB1, TACR1, TACR3, TAPBP, TIMP1, TLR1, TLR2, TLR3, TNFAIP6, TNFRSF1B, TNFRSF9, TNFSF10, TNFSF15, TNFSF9, TPBG, VIP
Column: mmc4.xlsx-工作表1-Unnamed_2

Genes (175): ABCA1, ABI1, ACVR1B, ACVR2A, ADGRE1, ADM, ADORA2B, ADRM1, AHR, APLNR, AQP9, ATP2A2, ATP2B1, ATP2C1, AXL, BEST1, BST2, BTG2, C3AR1, C5AR1, CALCRL, CCL17, CCL2, CCL20, CCL22, CCL24, CCR7, CCRL2, CD14, CD40, CD55, CD69, CD70, CD82, CDKN1A, CMKLR1, CSF1, CSF3, CSF3R, CX3CL1, CXCL10, CXCL11, CXCL8, CXCL9, CXCR6, CYBB, DCBLD2, EBI3, EDN1, EIF2AK2, EMP3, EREG, F3, FFAR2, FPR1, FZD5, GCH1, GNA15, GNAI3, GP1BA, GPR132, GPR183, HBEGF, HIF1A, HPN, HRH1, ICAM1, ICAM4, ICOSLG, IFITM1, IFNAR1, IL10, IL15, IL15RA, IL18, IL18R1, IL18RAP, IL1A, IL1B, IL1R1, IL2RB, IL4R, IL6, IL7R, INHBA, IRAK2, IRF1, IRF7, ITGA5, ITGB3, ITGB8, KCNJ2, KCNMB2, KIF1B, KLF6, LAMP3, LCK, LDLR, LIF, LPAR1, LY6E, LYN, MARCO, MEFV, MEP1A, MET, MMP14, MSR1, MXD1, MYC, NAMPT, NFKB1, NFKBIA, NLRP3, NMI, NOD2, NPFFR2, OLR1, OPRK1, OSM, OSMR, P2RX4, P2RX7, P2RY2, PCDH7, PDE4B, PLAUR, PSEN1, PTAFR, PTGER2, PTGER4, PTGIR, PTPRE, PVR, RAF1, RASGRP1, RELA, RGS1, RGS16, RHOG, RIPK2, RNF144B, ROS1, RTP4, SCN1B, SELE, SELENOS, SELL, SEMA4D, SERPINE1, SGMS2, SLC11A2, SLC1A2, SLC28A2, SLC31A1, SLC31A2, SLC4A4, SLC7A1, SLC7A2, SPHK1, SRI, STAB1, TACR1, TACR3, TIMP1, TLR1, TLR2, TLR3, TNFAIP6, TNFRSF1B, TNFRSF9, TNFSF10, TNFSF15, TNFSF9, VIP
Column: mmc4.xlsx-工作表1-Unnamed_3

Genes (97): ADAR, B2M, BATF2, BST2, C1S, CASP1, CASP8, CCRL2, CD47, CD74, CMPK2, CMTR1, CNP, CSF1, CXCL10, CXCL11, DDX60, DHX58, EIF2AK2, ELF1, EPSTI1, GBP2, GBP4, GMPR, HELZ2, HERC6, HLA-C, IFI27, IFI30, IFI35, IFI44, IFI44L, IFIH1, IFIT2, IFIT3, IFITM1, IFITM2, IFITM3, IL15, IL4R, IL7, IRF1, IRF2, IRF7, IRF9, ISG15, ISG20, LAMP3, LAP3, LGALS3BP, LPAR6, LY6E, MOV10, MVB12A, MX1, NCOA7, NMI, NUB1, OAS1, OASL, OGFR, PARP12, PARP14, PARP9, PLSCR1, PNPT1, PROCR, PSMA3, PSMB8, PSMB9, PSME1, PSME2, RIPK2, RNF31, RSAD2, RTP4, SAMD9, SAMD9L, SELL, SLC25A28, SP110, STAT2, TAP1, TDRD7, TENT5A, TMEM140, TRAFD1, TRIM14, TRIM21, TRIM25, TRIM26, TRIM5, TXNIP, UBA7, UBE2L6, USP18, WARS1
Column: mmc4.xlsx-工作表1-Unnamed_4

Genes (92): ADAR, B2M, BATF2, BST2, C1S, CASP1, CASP8, CCRL2, CD47, CD74, CMPK2, CMTR1, CNP, CSF1, CXCL10, CXCL11, DDX60, DHX58, EIF2AK2, ELF1, EPSTI1, GBP2, GBP4, GMPR, HELZ2, HERC6, HLA-C, IFI30, IFI35, IFI44, IFI44L, IFIH1, IFIT2, IFIT3, IFITM1, IFITM2, IFITM3, IL15, IL4R, IL7, IRF1, IRF2, IRF7, IRF9, ISG15, ISG20, LAMP3, LAP3, LGALS3BP, LPAR6, LY6E, MOV10, MVB12A, MX1, NCOA7, NMI, NUB1, OAS1, OASL, OGFR, PARP12, PARP14, PARP9, PLSCR1, PNPT1, PROCR, PSMA3, PSME1, PSME2, RIPK2, RNF31, RSAD2, RTP4, SAMD9, SAMD9L, SELL, SLC25A28, SP110, STAT2, TDRD7, TENT5A, TMEM140, TRAFD1, TRIM14, TRIM21, TRIM25, TRIM5, TXNIP, UBA7, UBE2L6, USP18, WARS1
Column: mmc4.xlsx-工作表1-Unnamed_5

Genes (190): ADAR, APOL6, ARID5B, ARL4A, AUTS2, B2M, BANK1, BATF2, BPGM, BST2, BTG1, C1R, C1S, CASP1, CASP3, CASP4, CASP7, CASP8, CCL2, CCL5, CD274, CD38, CD40, CD69, CD74, CD86, CDKN1A, CFB, CFH, CIITA, CMKLR1, CMPK2, CMTR1, CSF2RB, CXCL10, CXCL11, CXCL9, DDX60, DHX58, EIF2AK2, EIF4E3, EPSTI1, FAS, FCGR1A, FGL2, FPR1, GBP4, GBP6, GCH1, GPR18, HELZ2, HERC6, HIF1A, HLA-A, HLA-B, HLA-DMA, HLA-G, ICAM1, IDO1, IFI27, IFI30, IFI35, IFI44, IFI44L, IFIH1, IFIT1, IFIT2, IFIT3, IFITM2, IFITM3, IFNAR2, IL15, IL15RA, IL18BP, IL2RB, IL4R, IL6, IL7, IRF1, IRF2, IRF4, IRF5, IRF7, IRF8, IRF9, ISG15, ISG20, ISOC1, ITGB7, JAK2, KLRK1, LAP3, LATS2, LGALS3BP, LY6E, LYSMD2, MARCHF1, MT2A, MTHFD2, MVP, MX1, MX2, MYD88, NAMPT, NCOA3, NFKB1, NFKBIA, NLRC5, NMI, NOD1, NUP93, OAS2, OAS3, OASL, OGFR, PARP12, PARP14, PDE4B, PELI1, PFKP, PIM1, PLA2G4A, PLSCR1, PML, PNP, PNPT1, PSMA2, PSMA3, PSMB10, PSMB2, PSMB8, PSMB9, PSME1, PSME2, PTGS2, PTPN1, PTPN2, PTPN6, RAPGEF6, RBCK1, RIGI, RIPK1, RIPK2, RNF213, RNF31, RSAD2, RTP4, SAMD9L, SAMHD1, SECTM1, SERPING1, SLAMF7, SLC25A28, SOCS1, SOCS3, SP110, SPPL2A, SRI, SSPN, ST3GAL5, ST8SIA4, STAT1, STAT2, STAT3, STAT4, TAP1, TAPBP, TDRD7, TNFAIP2, TNFAIP3, TNFAIP6, TNFSF10, TOR1B, TRAFD1, TRIM14, TRIM21, TRIM25, TRIM26, TXNIP, UBE2L6, UPP1, USP18, VAMP5, VAMP8, VCAM1, WARS1, XAF1, XCL1, ZBP1, ZNFX1
Column: mmc4.xlsx-工作表1-Unnamed_6

Genes (178): ADAR, APOL6, ARID5B, ARL4A, AUTS2, B2M, BANK1, BATF2, BPGM, BST2, BTG1, C1R, C1S, CASP1, CASP3, CASP4, CASP7, CASP8, CCL2, CD274, CD38, CD40, CD69, CD74, CD86, CDKN1A, CFH, CIITA, CMKLR1, CMPK2, CMTR1, CSF2RB, CXCL10, CXCL11, CXCL9, DDX60, DHX58, EIF2AK2, EIF4E3, EPSTI1, FAS, FCGR1A, FGL2, FPR1, GBP4, GBP6, GCH1, GPR18, HELZ2, HERC6, HIF1A, HLA-DMA, ICAM1, IDO1, IFI30, IFI35, IFI44, IFI44L, IFIH1, IFIT1, IFIT2, IFIT3, IFITM2, IFITM3, IFNAR2, IL15, IL15RA, IL18BP, IL2RB, IL4R, IL6, IL7, IRF1, IRF2, IRF4, IRF5, IRF7, IRF8, IRF9, ISG15, ISG20, ISOC1, ITGB7, JAK2, KLRK1, LAP3, LATS2, LGALS3BP, LY6E, LYSMD2, MARCHF1, MT2A, MTHFD2, MVP, MX1, MX2, MYD88, NAMPT, NCOA3, NFKB1, NFKBIA, NLRC5, NMI, NOD1, NUP93, OAS2, OAS3, OASL, OGFR, PARP12, PARP14, PDE4B, PELI1, PFKP, PIM1, PLA2G4A, PLSCR1, PML, PNP, PNPT1, PSMA2, PSMA3, PSMB10, PSMB2, PSME1, PSME2, PTGS2, PTPN1, PTPN2, PTPN6, RAPGEF6, RBCK1, RIPK1, RIPK2, RNF213, RNF31, RSAD2, RTP4, SAMD9L, SAMHD1, SECTM1, SERPING1, SLAMF7, SLC25A28, SOCS1, SOCS3, SP110, SPPL2A, SRI, SSPN, ST3GAL5, ST8SIA4, STAT1, STAT2, STAT3, STAT4, TDRD7, TNFAIP2, TNFAIP3, TNFAIP6, TNFSF10, TOR1B, TRAFD1, TRIM14, TRIM21, TRIM25, TXNIP, UBE2L6, UPP1, USP18, VAMP5, VAMP8, VCAM1, WARS1, XAF1, XCL1, ZBP1, ZNFX1
Column: mmc4.xlsx-工作表1-Unnamed_7

Paper: PMC12711663
